Paper: PMC9452670
Source: Rummagene, which extracts columns of genes from supplementary tables. Genes are given as human symbols even where the study used another organism, and not in the table's order.

Column: 41598_2022_19130_MOESM1_ESM.docx-0-Gene
Caption: Eight SNPs [TLR**1**]  Supplementary Information 1
Genes (6): TLR5, TLR9, TLR6, CD14, TLR4, TLR1
